Paper: PMC4170622
Gene lists read by software from the paper's tables and supplementary files (Rummagene). Names were converted to human gene symbols, whatever the organism studied; row order is not kept.

Column: oncotarget-05-5320-s001.pdf-0-Unnamed_0
Caption: variances due to column and row bias to rule out outliers as demonstrated in **Figure S2**
Genes (21): BTK, ALDOC, C1QC, C1QB, ANGPT2, DEPP1, BICD1, ANGPTL2, APOC1, ABCA1, C1GALT1, ADM, ALOX5, ANGPTL4, APOLD1, C1QA, ABCG1, BHLHE41, ARHGAP25, ARL4A, BIRC3

Column: oncotarget-05-5320-s001.pdf-1-C20orf100
Caption: variances due to column and row bias to rule out outliers as demonstrated in **Figure S2**
Genes (16): COL1A2, CAMK1D, CAV2, ADAP2, COL1A1, CDH13, CDCA2, CA9, CCND1, CMTM3, CHST7, CEP350, ACKR3, CEP290, CDH2, CAV1

Column: oncotarget-05-5320-s001.pdf-1-ELOVL2
Caption: variances due to column and row bias to rule out outliers as demonstrated in **Figure S2**
Genes (17): ERGIC1, FCGR1A, FMNL2, FGD2, GAS2L3, GIT2, FLT1, EPAS1, FABP7, GJC1, ENTPD1, FABP5, FABP6, FCGR2A, FXYD5, ENPP3, FPR3

Column: oncotarget-05-5320-s001.pdf-1-KCNK3
Caption: variances due to column and row bias to rule out outliers as demonstrated in **Figure S2**
Genes (17): KSR1, LAMP3, MS4A6A, MYC, MEF2C, LGI4, LAPTM5, KLF6, LPCAT1, LAMA4, MET, LRRK1, KCNMA1, KISS1R, MAP3K6, LOXL2, MS4A7

Column: oncotarget-05-5320-s001.pdf-1-PHKA2
Caption: variances due to column and row bias to rule out outliers as demonstrated in **Figure S2**
Genes (17): RGS1, RGS5, RNF149, PTPRC, RNASET2, RUNX1, SCD, RAPGEF5, PML, SCARB1, PLAG1, PPP1R3C, RUNX3, CAVIN3, PLOD2, RUNX2, RNASE6

Column: oncotarget-05-5320-s001.pdf-1-STC2
Caption: variances due to column and row bias to rule out outliers as demonstrated in **Figure S2**
Genes (17): ZNF532, TMCC1, TGFA, TBL1XR1, ZNF395, ZEB1, TPSAB1, TCF4, TYROBP, TRIB3, TMEM45A, TRAF3IP2, VEGFA, TNFSF13B, TGFBI, TNFAIP6, TREM2

Column: oncotarget-05-5320-s001.pdf-3-Unnamed_0
Caption: variances due to column and row bias to rule out outliers as demonstrated in **Figure S2**
Genes (28): BTK, CEP290, CAMK1D, FXYD5, EDNRA, SEMA6A, SCD, OLFML2A, KISS1R, CDH13, PLOD2, IGFBP3, EFCAB3, SSPN, RAPGEF5, ANGPTL4, ADM, MYC, EGFR, LOXL2, LAMA4, NPTX2, KCNJ2, PGBD5, TMCC1, NNMT, ENPP3, KSR1
